Paper: PMC11619573
Source: Rummagene, which extracts columns of genes from supplementary tables. Genes are given as human symbols even where the study used another organism, and not in the table's order.

Column: 12864_2024_Article_11083.nxml-Table_1-Gene_name
Genes (9): MMP12, IER3, NR4A3, TNFAIP3, IFIT2, CXCL8, CXCL2, IFIT5, CSF3

Column: 12864_2024_Article_11083.nxml-Table_2-Gene_name
Genes (11): RAB1A, NOS2, CYP1A1, EGR1, KDR, VAMP7, ARG1, SSTR2, PDYN, IL27, MMP9

Column: 12864_2024_11083_MOESM3_ESM.xlsx-CONP_vs_CONC-Unnamed_2
Genes (847): PMP22, TMEM63B, HES4, NF1, SLC12A7, NFKB2, ADGRB3, BDKRB1, SPSB1, PMAIP1, RHPN2, XRN1, BPTF, UVRAG, ACAD10, IL18, BST2, ZNRF2, RSPO3, SLC6A7, ATP10D, FST, ENTPD7, BTBD16, CXCL2, SLC15A3, NLRC5, TMTC1, SCG2, STRA6, OASL, AP1S3, ZFYVE26, BRPF3, P2RX7, ASF1A, IFI44, CRYBG3, RIMS4, TRPV2, ZNF281, SLC20A2, TNRC6B, PDE4B, CIITA, PLEKHH2, CYB5D2, FZD6, SLAMF7, TCF21, ARHGEF6, DCP2, SLC47A2, AGO2, SOCS1, LYAR, ROCK2, SMAD7, H2AC8, ACRBP, INKA2, TLL2, BCL2L14, SLCO2B1, DCP1A, APOD, BTC, FAIM2, MBD5, ANKRD44, NMI, COL4A4, PLSCR1, ERAP1, RAVER2, SBNO1, SPINK9, ZNF516, NUDT16, NIPAL4, C2CD3, BCOR, MBOAT2, CD274, CASP7, ANKIB1, SLC25A47, OTUD4, JADE3, DLK1, SLC71A1, TTLL9, EVA1B, HUWE1, PRSS23, GRM4, H1-0, ZNF576, VWCE, CDC14A, ATIC, SERTM1, FAM222B, FAM111B, ABCA4, ZNF268, IRF2, ATP8B2, EIF4G3, SEC24A, CCL8, REXO2, PHGDH, DEPTOR, CXCL11, CD248, APLNR, FKBP5, SLC68A1, ISG20, SPOCK3, CD300C, HAPSTR1, IFIT2, MCTP1, AQP3, N4BP1, NIPA1, COXFA4L3, ARHGAP24, XPNPEP1, RIOX1, HERC6, PPP1R3C, TACSTD2, WARS1, CRYBG1, GAL, TUBB3, KICS2, HERC5, UBN1, USP18, SESN2, FAT1, GPR68, THBS1, BIRC3, TIFA, ARAP2, GBP1, CHMP7, PKP4, ATP6AP1, DCAF12, TRIM25, CDK12, SMCHD1, TANC2, MAD2L2, BLNK, THSD7A, EFHD1, PSAT1, ADGRF4, NAALADL1, RUBCN, EOGT, STK10, PPA1, RIMKLB, SMG1, KCNJ2, ZFHX4, CGAS, MLLT3, TAP1, HOXD10, TBX21, SMIM29, RBL1, RASL10B, TRIM21, CACHD1, NEURL3, TTC31, NFKBIA, DUSP4, ACSL6, IL27, SAMD4A, HDDC2, DNAH17, BBX, CHORDC1, MTHFSD, RFC2, GOLM1, ENDOV, BAZ1A, SAMD9, TTBK2, HCFC1, PRRG1, VMP1, LIPG, ABCA3, HEG1, OTUB2, SP110, TNRC6C, MKNK2, IRF1, RAB19, IRAK3, ACOD1, JAKMIP3, IRAG1, GPR161, FZD5, ADAR, MSS51, PPP1R3B, CTSS, PUM1, LRRC10B, AQP1, RAB30, IFIH1, NUB1, EPHA4, NR4A3, CDC25A, PTP4A3, FBXL2, PDCD1LG2, LAP3, GPR17, PPL, TOPORS, ISLR, SKIL, HIVEP2, DUSP8, JCAD, SDCBP, ZBED1, C1QBP, CCDC170, ASPHD2, SLCO3A1, SGMS2, MOCOS, HTRA3, DTWD1, NME1, MT3, CNDP2, ACTN2, GCLM, AOC1, CAPG, CFD, LY6H, MAPK6, ABHD10, CXCL8, CDCP1, PGAM2, GPR35, MYCBP2, TRIM68, MIIP, SNX27, ALDH3A1, NIN, RET, RWDD3, FCN2, SMURF2, CLDN7, HECTD4, AKAP11, ATG9B, AIFM2, PELP1, TBC1D2B, ATP2A2, PARP14, NSD3, ZBTB40, RND3, PRICKLE2, UNG, TCF20, PLEKHH1, SOX18, SUSD6, PRSS12, PSMB8, CTNNBIP1, ZSWIM4, SMC1A, CSTPP1, SCAMP3, LMNB2, PROSER1, ETV5, TMEM42, ZNF239, RORB, ANKRD29, CCK, ECEL1, SPRED2, HECTD1, PDGFRB, SETX, RNF149, MELTF, DAAM2, EHF, POT1, ST6GALNAC2, OGT, PHF20, LIFR, LIMK1, POLD4, ISG15, IFI6, ZNF598, VCAM1, NRROS, HEYL, CLSTN2, VPS54, PACS1, SLC25A28, ZNF614, STEAP4, CEP152, PFKFB3, SLC24A2, BICDL2, CCDC112, TIRAP, POLA2, DDX24, F2R, SORCS2, BAMBI, MAPK13, RACGAP1, TRIM14, DNAJC13, ROBO3, BNIP5, WNT5A, RLF, RASSF9, HELZ, DESI1, SLAMF1, ABCA1, INSIG1, NRP1, SEZ6, FHOD3, TRAFD1, DDR1, IFI44L, SOD3, C1QL4, PHF21A, MTUS1, RIPK2, ZBP1, PLEKHA7, RXFP4, TTC28, TMEM35A, KCTD17, NACC1, NPEPPS, EIF2AK2, SLITRK5, ASB9, NFAT5, ABCG2, ETV7, VCPIP1, CPNE5, LRP2BP, GNB4, ZNF512, GDAP2, BBC3, VPS13B, ZNF280B, HMGCR, GRAMD2B, CELF4, PPARA, TRIM56, CCR7, SLC40A1, IFIT5, NEURL1, ASNS, ESM1, NES, CREBRF, IER3, STX11, OAS2, IRF8, JADE1, HCN4, LACTB, BICC1, MLKL, FREM2, PLEKHA4, TICAM1, TNFAIP6, FUNDC1, TMEM9, DDR2, AFF4, NTS, EHD4, GADD45A, RASL11B, PLCXD3, NTRK1, LRRC59, IKZF2, TLE4, SKA2, NXPH4, RNASEL, PRDM8, IFIT1, ACAP2, VASN, REL, FUT8, ZBTB16, TRAF1, CDC42EP2, RASSF5, CSF3, SRCAP, DPYD, TAB2, FGF1, ADRA2A, TAPBP, PLA2G2D, DVL2, NPHP3, AMN1, RGS4, PCM1, ANGPT1, RAPGEF2, KIF13B, ITGAE, ZNF609, CHST7, ZNF804A, TRIM26, CCN5, ZNFX1, ACP6, RORC, PML, CCL4, PAQR8, DENND1B, CNP, CCDC190, SMARCC1, CAD, USF1, STRN, SOCS7, SOD2, IRF7, TTC9, INPP5J, MED13, SAMHD1, PRRG4, MARCHF10, SLC35F3, SHE, CLCA1, PLA2G4A, IL17D, ICAM1, TNFRSF21, IL6, TAP2, NOS3, DCUN1D3, ZMAT1, MX2, ARHGEF10, HPRT1, CADPS2, IL31RA, IP6K1, PPTC7, USP34, RAB7B, IMPACT, SGSM1, UBD, BBS10, PPP4R4, RCSD1, ARID2, TPD52L1, FBXO39, POFUT3, GJA4, PTGIS, SNTB2, RND1, LXN, ARHGAP42, TNFSF13B, TNC, KCNA3, NFKBIZ, ACSL3, ANKRD12, HCRTR1, CRELD2, C9orf72, ATP2C2, SLC6A17, E2F7, SNED1, PHC1, GSTK1, DHCR24, INO80D, RHBDF2, CMKLR2, OLFM1, ANKRD52, STARD4, FAM114A2, PARP12, STC2, FAS, LPIN2, STARD8, ARHGEF18, ZMAT3, TNFAIP3, ZNF672, OAS1, ALPK1, EDN1, HTR4, ZC3H12C, PRMT8, SCARB2, CYP1A1, SALL1, TAFA2, TNFAIP8, PCNX1, CYP4F22, DHRS3, ADRA2C, TNFSF18, RPP25, CACNA1E, FCHSD2, ABR, DOCK1, THNSL1, DHX58, MTMR1, HMGB2, SAMD4B, NFATC2IP, ICAM4, SH3PXD2A, RHEBL1, IRF9, TMPRSS9, INHBA, RAB39B, ZC3HAV1, CDC42EP3, NBAS, STN1, FAM20A, JAK2, MOB3C, C2CD4D, PIM2, POR, RHOQ, ATP11C, HIPK2, PEAK1, PLCD3, CXCL9, TEC, NCOA1, LRRC75A, SHROOM4, ZNF335, SELP, PTN, MOV10, SNAP23, GAN, SIGMAR1, DEFB1, TMEM200A, SLC4A2, LENG8, MMP25, LGALS3BP, MED25, PDE12, C22orf39, PIGF, ANO1, BATF2, PARP9, DOCK7, ELK4, ZNF318, IDO1, NAMPT, EXOSC5, RASSF3, FASTKD5, GPBP1, PLSCR4, EFEMP1, CX3CL1, PPP2R5B, BMP2, SPP1, C8orf58, PIP5K1C, PSMA2, LRRN3, TCEAL1, EZH2, ADRA2B, PMM1, NRCAM, TAGLN3, TARDBP, RNF19B, RMI1, MKX, ITGB4, CXCL10, PIWIL4, ELF3, TIMP1, RUNX2, RNASEH2B, VGF, SLC13A4, HLA-DRA, PTPN13, DDX60, TRANK1, STAT1, LGALS3, F5, HEATR3, RAB12, TIGAR, ZBTB5, SENP3, AP3B1, NUP98, MPDZ, MYO10, HIPK1, FEM1A, SNX4, COQ4, KYNU, EXOC3L4, UBR4, E2F6, GNAT1, PANX1, PLAC9, HMBOX1, MRGPRF, PGCKA1, PRKAR2A, ELAPOR2, STK33, SLC2A4, STIP1, CMPK2, CFLAR, CBS, SEMA5B, SLC22A15, CHN2, CCDC126, GATM, S1PR3, FRAT2, MTSS1, BRWD3, TH, EYA4, VGLL4, RAB20, ITGA1, HMCES, BFSP1, TMCC3, MAMDC4, BAZ2A, RAB8B, SLC6A9, WDR76, MLST8, TRIM38, SIGIRR, TNFRSF11B, DIAPH2, LRATD1, CCN3, NGLY1, PSMB9, TET3, EXOC6B, ANKS1B, LCN2, DAXX, SUPT6H, B4GALT3, SLC16A14, PLAGL2, FLRT2, KIF18A, CEP44, SHISAL1, ZNF544, MICALL2, SFMBT2, DLG3, FAM181B, GHSR, CASP10, CYLD, CHRM3, MARK2, GIMAP8, ECT2, ARL5B, PRR14L, ZDHHC14, VASH2, RHBDL2, CA4, ENTREP1, EPSTI1, GAS7, GDF15, XKR8, ZNF853, OPRD1, RAB11FIP4, PHF6, OLFM2, DMXL1, CPSF6, MORC3, USP6NL, IGF1R, PI4K2B, RNMT, PRKCD, ACP5, ITPRID2, TRPC6, DTX3L, CA12, STK4, OLFML2B, ATAD2, NPPB, XPOT, FNDC4, ZC3H12A, HHIP, ZNF248, MX1, DUSP16, ITSN1, UPF2, STAT2, CELSR1, FRZB, SLC26A11, CXCL14, ATL1, CRABP2, TRAF6, FRYL, DCAKD, USP15, KPNA2, WNK1, UHMK1, SLC16A9, GBP2, TMEM158, C5orf22, UBE2L6, PTGS2, BCL9, CALHM6, LLGL1, SLC50A1, ZNF555, LRP6, CCDC180, PTGER3, MARCKSL1, TENM3, UNC93B1, SLC41A1, PMEPA1, MFSD2A

Column: 12864_2024_11083_MOESM3_ESM.xlsx-PP_vs_CtrP-Unnamed_2
Genes (6): IFIT5, MMP12, NR4A3, IER3, IFIT2, TNFAIP3

Column: 12864_2024_11083_MOESM3_ESM.xlsx-TP_vs_CtrP-Unnamed_2
Genes (73): KDR, FILIP1, MX1, LIF, GRIN3A, PXYLP1, KITLG, ISG15, PLEKHA7, DNAH12, PLEKHA4, IL27, CCL5, CCDC8, SLC43A2, FOS, HSPB7, MED25, PIM2, PRRG4, RSAD2, NFKBIZ, CDC14A, MMP2, USP18, NOS3, ITIH4, PHLDA2, MEDAG, NEURL1, RND1, TRANK1, STAT5A, CCDC80, BCAR3, CMPK2, IFIT5, PDGFRL, CYP1A1, ARG1, CABLES1, IFIT1, PTGIR, LGALS3BP, MRAP2, ID1, TIMP1, DAAM2, IL33R, OSGIN1, EPSTI1, TNFAIP8, HRH2, PDYN, MMP12, PARP12, HERC5, HES2, FBXO39, SOD2, ENDOV, IFIT2, TTC9, MX2, IFI6, CA2, EGR1, TBC1D2B, DHX58, ENDOU, OPTN, NOS2, PCDH17

Column: 12864_2024_11083_MOESM3_ESM.xlsx-TC_vs_CtrC-Unnamed_2
Genes (16): MT-ATP8, GNAT1, OIP5, PHLDA2, EGR1, CLIC4, RAB1A, PI15, XPOT, CYP1A1, VAMP7, SSTR2, SESN2, GHSR, MMP9, FGF2

Column: 12864_2024_11083_MOESM4_ESM.xlsx-NGS_validation-Gene_name
Genes (8): IDO1, IL6, GAPDH, CCL5, TNFAIP3, NR4A3, KDR, ACTB
